Paper: PMC13754587
Source: Rummagene, which extracts columns of genes from supplementary tables. Genes are given as human symbols even where the study used another organism, and not in the table's order.

Column: 43587_2026_1253_MOESM6_ESM.xlsx-Senescence_induction-Unnamed_3
Genes (1416): PELO, ANXA6, TRIM28, P4HB, PRDX2, SLC30A7, CDK5RAP3, RPS29, TWF1, PRKDC, RPS4Y1, UBA1, PSMD2, APRT, RPS15A, COMT, PSMB5, TLN1, FNDC3B, VIM, EIF4H, MTMR10, SERPINB2, CTPS1, TM9SF3, ERGIC1, RRBP1, MLEC, PTK7, PPME1, COX7A2, RPL27A, DNAJA1, EML4, PAICS, OPA1, CTTNBP2NL, TNS3, PTBP1, SNX18, RBM14, CALU, TMOD3, SHROOM3, GNB2, DDX24, COG4, RTRAF, REEP5, FUBP3, SLC35B2, BLMH, HADHB, ELMO2, FSTL1, TFG, ETFA, FLOT1, ENO1, NDUFA13, GYG1, SF3B1, TPM1, PSMA3, PTRH2, USP7, EIF4G2, EHBP1, P4HA2, CTNND1, GSTP1, FH, PSMA5, MYH9, DHRS7, DBN1, UROD, COX6C, CARS1, RPLP2, RPL36, XRN1, TPM4, TPD52L2, PSMD4, LGALS1, SLC75A1, HADHA, CAPN2, SNRPE, EIF4A1, GBA1, PYGB, COTL1, MRC2, ACTR1A, GARS1, RPS27L, PSMB6, PSMD12, SRPRA, TOR1AIP1, LLGL1, PDXK, RNH1, SERPINE1, DNM2, IKBKB, PPIB, SLC25A6, TTC1, MACROH2A1, EEF1A2, HNRNPA2B1, ATP5PB, COG7, ZYX, SRRM1, LMO7, SRPRB, MYOF, GLT8D2, MACF1, LNPK, USO1, P3H3, FARP1, SPPL2A, IPO9, PRKCSH, LMCD1, SAR1A, NDRG3, GMPPA, GPX1, TCP1, PTPN1, STXBP2, HCFC1, VTA1, RPL14, AAAS, STAT6, QKI, TMX4, TPI1, PRDX4, HACD3, TSNAX, CAP1, TMEM33, CLIP1, USP10, DLAT, PPP2CA, GBF1, GRSF1, GPX8, MYO1B, MAPK3, MT2A, NNMT, ABHD10, GSTO1, GFPT1, GRAMD2B, HNRNPD, PSMB1, PARVA, CD248, PSMF1, ZC3HAV1, PSMD1, NAGK, TRIM25, MAP3K20, ACO2, RPL12, VDAC3, CRYAB, CNN3, TMED7, SLC25A24, SNRNP40, TGFB1I1, SLC25A3, PPP1CA, SMARCA4, EFTUD2, MAP4K5, RPS4X, OGDH, RBM3, ESYT1, MAP2K3, RNPEP, CRTAP, TRIM21, ST13, RARS1, EIF3D, PSMC3, S100A6, CKB, FAH, BUB3, LRRC47, NOC3L, RPL35A, UFD1, PHLDA3, PRDX3, AP3B1, ARHGAP18, ARL6IP1, FAU, BABAM1, MAVS, RRM1, EIF3B, FLII, DST, LPCAT1, ANPEP, GPS1, DDOST, NEK7, PGAM1, CPSF2, NPEPPS, ASPH, MX1, PDIA4, FAHD1, UBA2, IDH1, DNAJA2, SQOR, ARPC1A, ARL1, ACSL3, AP2M1, THY1, MDH1, PRKACA, MINPP1, GPX4, MFF, RPL18A, CAPZB, HNRNPH2, LETM1, RAB1B, RPL8, MYBBP1A, CDC42, CAST, CAVIN1, NCLN, ASCC2, SCYL1, PPP2R5D, CD44, KTN1, KDM1A, TUBA4A, NPLOC4, IMPA1, ATP2B4, PML, RPS18, ARL6IP5, GLB1, SERPINH1, DHX9, TXNDC12, EHD1, LAP3, ATP5F1B, RPS9, ITPA, CNTNAP1, QARS1, HNRNPL, RANBP2, GNAI2, MRPL16, ETFB, PARK7, VKORC1, CISD2, RPL29, MAPRE1, FKBP10, PFKM, RPLP0, FHL2, ACBD3, RPL6, APMAP, P4HA1, NSDHL, PSMD9, NDUFB10, LRSAM1, AKR1A1, TAGLN, ENG, UMPS, TRIP6, CLIP2, GTF2I, EHD4, AP1M1, GBE1, CCT6A, TMEM43, ACAP1, PTP4A2, COL1A2, ME2, RPS3, SPCS1, RPL15, NQO1, MRPL38, ARPC3, HSPA5, PPP1CB, DYNC1LI2, SHMT2, PDCD6IP, NUP133, DRAP1, TOP1, FGF2, RPL27, NDUFS2, CD81, P3H1, CCT5, DBNL, CAPZA1, HUWE1, P3H4, MAN1B1, UBE2V1, PSME1, EIF5, CALM1, SLC25A1, RNF213, TUBB, RPS2, HSPA2, SET, PNP, FN1, BANF1, ECPAS, GET3, SCFD1, PPIL1, PPIA, SEC61A1, RPL22, RPL10A, DNPEP, ATG5, GNAI1, SNRNP200, MGAT1, NAPA, RMDN3, KHDRBS1, KLC1, CSRP1, MICALL1, SYNE1, SEC11A, HNRNPA0, RPL23, HSPA1A, ATG3, PSMB4, CCT3, NOP58, NOTCH2, SNRPD3, MTHFD1, PSMD8, RHOA, SLC12A4, CCN1, SLC16A3, RPS20, HSD17B12, TKT, ANP32B, ILK, RHOG, MVP, ARF4, HNRNPH1, IGF2BP3, TMEM11, ACTA1, SEC31A, DERA, DNAAF5, DLD, ARPC2, NOL6, ECHS1, MICAL1, FZD7, RCN3, TIMM50, SELENOM, PSMA1, TPM3, NXN, PSMA2, UGDH, DDX17, XRN2, UNC45A, YIPF5, TMED9, CYFIP1, OGA, ACTN1, MYO6, UBE2D3, VDAC1, AKAP12, GPAA1, KRT18, S100A4, CSNK1A1, NONO, CD59, NANS, GAPDH, UAP1, CPNE1, NAP1L1, XRCC6, ARHGDIA, MYH10, IVD, RPL5, RAB2A, ACAT1, CTSA, PRPS1, PSMD13, PIGU, SRP14, RPL7A, MYLK, PREP, DAB2, FIS1, TUBB6, GNA11, RTN3, NUP93, PPA1, CORO1C, RPS19, GOPC, MARS1, CIAO2B, CAPNS1, EIF3J, BTF3, ECH1, DDX6, AP1B1, PSMA6, PSMA4, EIF3M, CCT8, KANK2, H3C12, PDIA3, ENOPH1, PFKL, DHX15, PSMC4, AGFG1, UCHL3, HAT1, SCCPDH, GCN1, PCBP2, RBM25, RAB14, GART, BOP1, UBR4, EEF2, PLP2, EIF3A, SKIC8, VCP, ETHE1, PITRM1, TFRC, PUM1, TUBB3, CSPG4, ATP1A1, CNDP2, RPL11, SUCLG2, RPRD1B, TBCB, SPART, CNBP, ARPC5, FERMT2, CYB5R3, KIF5B, CAMK2D, SQSTM1, FDPS, HNRNPUL2, CD109, RAB10, RPLP1, SNTB2, FLNB, TCIRG1, SEPTIN8, HSD17B4, YKT6, RBM39, FXR1, HMOX2, MYO1C, ARHGEF7, RAB3B, FAM3C, FZD2, PSMD14, RFTN1, RO60, CNN2, ZMPSTE24, PLOD1, AKR7A2, PDIA6, PEPD, EDC4, HNRNPDL, RPS7, GIGYF2, SUCLA2, APOL2, ABCE1, DAZAP1, TGM2, CALR, GPD2, DDX18, COPS3, RACK1, FAM162A, RAB21, ACAA1, ACTR1B, LGALS3, SRRM2, EGFR, DCTN2, VWA8, HERC4, ADAR, SPTAN1, EOGT, SH3BGRL3, IQGAP1, ATP5F1C, HDAC7, HSP90B1, BAG3, ELOB, HSPB6, PSME2, SNX3, DNM1L, RPL23A, SEC63, DIS3, PGLS, TXNRD1, UBXN1, EMC2, EIF5A, MEPCE, CRABP2, SRRT, RPL19, MTAP, OSTC, KHSRP, ATP5PD, EXOC1, SAP18, AHNAK, GPX7, CEMIP, COXFA4, HNRNPA3, ALG2, SDHB, RPL21, DFFA, STK24, RAP1A, DDX3X, PAK2, NPM1, FLNC, HSP90AA1, ENAH, CCT2, PLD3, CCAR2, EMC7, IARS1, PEA15, SMARCA5, PLOD3, NCEH1, PICALM, SAE1, PRRC1, NUP160, PAFAH1B1, GIT2, RUVBL2, CLTC, ALDH1A1, DGKA, RPS26, G3BP1, ACADVL, COPS5, REXO2, AKR1B1, MSH2, NUMA1, TRIO, TAGLN2, EEF1B2, SEC16A, USP14, STOM, RTCB, PRKAA1, LARS1, HLA-C, AAK1, ANXA2, PCYT1A, CTNNA1, PSMD7, RABAC1, PMPCB, TXNDC5, ATIC, FKBP1A, RPL34, RPS25, COL6A3, RPL3, YARS1, RPS17, SRP72, TPP1, BRIX1, SCFD2, POFUT1, FTO, FBL, RPS13, FASN, RBM42, TMED10, PDLIM5, HYOU1, TMX1, UPF1, SRSF7, ERO1A, MAP2K1, ACIN1, CHD4, PLEC, CANX, LOXL2, RHOC, DDAH1, ARPC1B, WDR1, ACAA2, AP2A1, RPL28, SEPTIN10, SYNCRIP, ZFPL1, MDH2, CPNE3, HSDL2, HNRNPM, KRT7, H3C13, ADK, MAP4, HGH1, ACADM, ADH5, KDSR, PBXIP1, HMGB1, VAPB, NRBP1, EHD2, RPL7L1, SMURF2, PMPCA, SNRPC, ENO2, GLUD1, MYL9, HNRNPF, GANAB, ACSL1, RPS3A, ME1, SH3GLB1, TRAM1, IGF2BP2, GLO1, HDLBP, SSR4, LARP1, EIF5B, COPS8, SF1, RRAS, TXN, CAND1, NUP54, ALDH1L2, CNOT12, CUL4B, DDX19A, KPNB1, GNB1, PABPC1, COPE, TARDBP, HK1, SLC25A5, SEC23A, PLOD2, RPS6, LRRC59, PAFAH1B3, HSPB7, GLRX, RPL26, TXNL1, TUFM, SAR1B, LONP1, NUDT21, API5, EIF2B4, AK4, SEPTIN11, SEC22B, SEPTIN9, ARHGAP17, STX12, SEC13, MT-ATP6, TOMM70, PYGL, MOB4, OLA1, RPL35, MEAK7, RPL37A, PLIN3, CBR1, ADPGK, NRAS, EIF3G, SF3A2, RETREG3, THBS1, EIF2S1, ERBIN, COPS4, UBE4B, HM13, PGM2, ARHGEF2, PCYOX1, GMPS, S100A11, DDX23, NIPSNAP1, SRSF1, MTA2, PRPF8, RPN2, PSMD3, RSU1, PIN1, DYNC1LI1, YBX1, FKBP11, SEL1L, MFGE8, PRKAG1, PALLD, CBR3, MMP14, SLC3A2, STAT1, PABPC4, POLR2B, IARS2, NOMO2, VAC14, SUN2, TOR4A, SRXN1, RPS12, LDHA, ACOT9, IPO7, SRP68, PRKAR1A, TPT1, PDCD6, ALDOA, LAMB1, ARL8A, CORO1B, PRDX5, RPL18, EIF2S2, SKP1, PLCB3, AHCY, ATL3, CYB5B, PSMD5, AK2, ARF5, EIF2A, GDI1, COL12A1, NSF, GLS, H1-5, LUC7L2, GOLT1B, LMAN1, PI4KA, UTRN, PCNA, PITPNB, XRCC5, CERS2, SPTLC2, YWHAE, PDIA5, NDUFS1, MYO5A, CAV1, RDX, AARS1, RPL13, GRPEL1, NME2, NBAS, CLIC4, IFIT1, SRSF10, ATP6V1B2, RPN1, PGRMC1, COPS2, TSPO, ERLIN2, MAP1B, DNAJC13, USP47, PCK2, ABCD3, ALDH7A1, TUBA1C, CYC1, HP1BP3, MSN, YWHAG, CAT, PTGS1, KARS1, HNRNPU, AP3M1, RANGAP1, INF2, HINT1, ARHGEF1, UBE2L3, KIAA2013, ALDH1B1, CRAT, RECQL, EIF3L, HNRNPAB, DNAJB1, STT3A, GAK, PSMB7, ANXA1, CSNK2A1, RPS15, FAF2, DPP3, PIGK, NES, GORASP2, PRPF19, MEMO1, DPYSL2, LASP1, GTPBP1, XPO1, TSN, GLT8D1, MYL12B, RPL31, PPP1R12A, RPS23, ERH, EEFSEC, PSME3, ERP44, CAPRIN1, RP2, PHB1, CCT4, RAB11FIP5, NIT1, MATR3, CDC37, SPECC1L, EIF4E2, ASS1, RPS16, TOR1AIP2, UGGT1, MMGT1, PHB2, OTUB1, FAP, OCIAD1, NAP1L4, RBBP7, COLGALT1, SRM, LMAN2, DPYSL3, PSAT1, DRG1, SFPQ, MGLL, RER1, RPS5, SSR1, VN1R5, MYL6, RPL24, SNRNP70, PSMC2, AK1, RAC1, VASP, PGK1, HLA-B, SART3, STARD7, PGM1, CTSC, SARS1, UGGT2, PPP2R1A, PLXNB2, EIF3I, HSPA4, ALDH18A1, PEBP1, ATXN10, COPS7A, EIF3CL, CRKL, FLNA, PSMC1, TALDO1, RAI14, TPM2, WDR55, ARCN1, LRP1, DNPH1, ACOX1, ACTR3, ILF2, SH3PXD2A, CLPTM1, FARSB, ALG5, RAB3GAP2, STRAP, PSMC6, G6PD, U2AF1, ALDOC, CFL1, FAM120A, RAN, GRB2, CHID1, PKM, UGP2, PSMD11, CUL3, ATP5MF, PIP4K2C, ACTN4, RPS14, SELENOF, ATP5PO, SCP2, ALDH2, PARP14, PRDX6, HNRNPA1, EIF4A3, NAA15, CSTB, IKBIP, CNN1, COX5A, DBT, VCL, NUP155, LRPPRC, PSMC5, OPTN, MTCH1, RAB5C, MAP7D1, SNX9, NRDC, CPT1A, FDXR, NUCLEOLIN, SEC23IP, COL6A1, LMF2, PTPN23, CAP2, PLS3, ATP6V1G1, DPM1, ISG15, SGCD, ASCC3, DNAJB4, IFI16, DYNC1H1, HLA-A, RPS21, AIMP2, KCTD10, TNS1, COPA, NDUFA10, ATP13A1, PPA2, SPTLC1, SHARPIN, GOLPH3, MPC2, SULF1, RANBP1, MYL1, RAB7A, SEC24B, KCMF1, NDUFS3, PHGDH, UACA, AP3S1, ATP6V1A, CD151, CAPG, CAPN1, CYB5R1, RAB3D, TM9SF4, PTPN12, COL1A1, RPS8, MBOAT7, RAB1A, ANXA5, PXDN, FSCN1, RBM12, LOX, AGPS, ATP5F1A, BAG2, PRKCA, ATP2A2, ABHD14B, FKBP8, PDLIM7, TMX3, NAGLU, CSNK2A2, PSMB3, ERP29, DARS1, ADSS2, DECR1, NEXN, TRA2B, MAP1A, VPS26A, LMNA, SNU13, ARHGAP1, VDAC2, DDX5, ATP1B3, SEPTIN2, NOP56, TMTC3, BPNT1, KPNA2, HNRNPC, RUFY1, SLC1A5, FHL1, GALNT2, SPTBN1, CTBP2, LAMB2, CTSZ, POGLUT3, APPL2, HSP90AB1, U2AF2, ATP5MG, PDLIM1, LMOD1, TTC9C, GLRX3, PFKP, PTGES3, MAPK1, NUDC, ACADSB, SUCLG1, NDUFV1, CSDE1, VPS35, CRYZ, SYVN1, MTX1, ARL3, STOML2, DKK1, CTSB, HGS, PUF60, ILF3, IPO5, GSTM2, CDC42BPB, SEC24C, TUBB4A, CTNNB1, IGFBP7, EIF6, COL6A2, DDX21, TMED2, RPL39, GFUS, SRP54, SND1, LIMA1, ITGB1, EIF2AK2, CFL2, DDT, DHRS3, PEF1, PYCR1, VARS1, DDX39B, EIF3E, VAT1, DCTN1, NSUN2, GPI, SLC7A1, YWHAQ, EMD, GOT1, GMPR2, S100A16, PTPN11, ACLY, LDHB, SLC25A11, RPL30, HACL2, FKBP4, HNRNPK, SLC25A4, H2AX, YWHAH, RBBP4, RPL4, BAG6, NDUFA9, ARPC4, GLOD4, XPNPEP1, ECI1, DYNLT1, SEC24D, STIP1, HSPD1, SCAMP3, SNRPD1, AFG3L2, GSDME, NEK9, FNDC3A, GNAS, TUBB4B, RPL10, PFN1, CBX3, MOGS, IMPDH2, SNX1, RIC8A, SDHA, GOSR2, UBE3A, RPL7, ASNS, ACTR10, UBE2N, MTCH2, USP9X, ELAVL1, WDR77, COPB2, PSMD6, CASP3, UFSP2, CKAP5, EXOC5, DTYMK, ALDH9A1, UBE2K, TPP2, RBPMS, YES1, TMX2, PCBP1, MGST3, ABCF2, OSBP, GBP1, EIF4B, BCAT1, EIF3F, SRP19, PURA, GNL2, SEC24A, PPP2R2A, DAPK3, RPSA, PAFAH1B2, PGM3, COPB1, CALD1, CSNK2B, PARP4, AHSA1, ACOT7, PRDX1, HSPA9, UQCRC2, EZR, PON2, NUP88, UCHL1, YWHAZ, PAPSS2, CKAP4, CLIC1, CTBP1, CCT7, METAP1, NAMPT, RRP12, GNAI3, AP2A2, H2AC20, DDB1, RUVBL1, SGTA, GSR, HSPH1, MRPS9, SSB, FBLIM1, TM9SF2, IDH2, SH3GL1, THOP1, ECI2, PCMT1, RPL13A, EIF4G3, PA2G4, AP2B1, EMC10, EIF4G1, METAP2, PRKAR2A, COPG1, PSMA7, ETF1, WARS1, NIBAN2, EEF1D, CLASP1, TRMT112, MIF, ANXA11, GMPPB, CMPK1, USP5, HSD17B10, RAB18, SNRPB, RPL17, TSLIG3A, HSPA8, GIPC1, PSG5, DKC1, PSIP1, RPL38, GLG1, WNT5A, HNRNPR, EEF1G, PRCP, OAT, EIF4E, RPS10, PFDN5, TOLLIP, COPZ1, ACTR2, COPS6, GDI2, EPB41L2, SAMM50, MT-CO2, GSN, HOOK3, DDX1, NARS1, EPRS1, STAT3, ACO1, EIF3H, HSPB1, SF3B6, ARF1, EIF2S3, SMYD3

Column: 43587_2026_1253_MOESM8_ESM.xlsx-cysteine_targets-Unnamed_5
Genes (877): ZNF827, PRKG1, CTSB, PSMC6, GAS6, PDLIM4, TEX2, BICD2, ZMYM2, ABCE1, ENPP1, DGKQ, ASCC3, DHRS13, NAV3, NUP98, DHCR24, SELENOS, RANBP2, CHKA, PGM1, UPF1, LIMS3, SNX19, EPG5, PCNX3, SEC24D, HDLBP, MRC2, FGD4, CEP97, IKBKG, AP5Z1, SP140L, CWF19L2, GMPS, AKAP11, VKORC1, KIF5B, SCYL3, RIN1, GTF3C1, CDK5, CSDE1, C17orf75, RAP1A, MROH1, RFC4, GNAI2, IP6K1, MYBBP1A, SERPINB7, USP9X, ZC3H7B, ZC3H4, ANLN, KRT2, DOCK10, PRDX4, DNAAF5, SETX, ACTR10, TXNRD1, CD248, COL5A1, RIC1, MAGED2, NF1, RPL36A, PACS1, TLN2, MAP3K7, MED20, NAT14, KLHDC8B, CASP3, RPS3, HBS1L, SARS1, TRPC4AP, STAT3, EHD2, FCSK, ANKRD17, CNP, AKR1A1, PRKDC, RRP1B, DOCK7, LAMB2, TXNL1, GSK3B, RIN2, NADSYN1, TP53BP1, EXOC3, MAP1S, PDE4A, VAT1, TMEM209, ADISSP, TRIO, LMF2, EIF4G1, NUDT9, EPPK1, SMG1, VPS11, IPO5, BAIAP2L1, TBC1D8B, GOPC, ROCK2, EEF1A2, SMAD5, TTLL12, IFT22, RAPH1, OCIAD1, SCYL1, RIPOR2, RPN1, UTRN, LHFPL6, CNN2, HUWE1, RRP12, RIMOC1, RARS1, EGFR, GTF2H2, TMEM147, POLR2M, CTC1, LTBP1, NT5DC2, MACO1, MCM5, GFPT1, SZT2, TRIM22, KCNQ5, SVEP1, BORCS6, HPS5, STK39, IRS1, RSL1D1, CAND1, ATG9A, IRF3, PHAF1, FEM1B, DNPEP, DHX37, VDR, GPX4, XPO7, TBCA, TUT4, WDR25, DTX3L, COBLL1, GNAS, TBC1D1, RIF1, ANAPC2, FZD7, FLNB, GSTM3, DYNC1H1, AMPD2, ECM1, CAD, YWHAG, SAFB2, SGPP1, GCN1, EGLN1, CHUK, HPS3, MRPL58, MAP2K4, FHIP2A, EDC3, FLNA, SPHK2, TAP1, ARHGEF10, WASF2, TLN1, SSH1, TSC1, MMS19, SNRNP200, CCDC85C, PPTC7, EEF2, MTCH2, TGFBRAP1, ITPR2, RPS2, TSN, SLFN11, NEK9, COL1A1, OGFR, KIF1C, CCT5, BIRC6, NUDT16L1, CTU1, L1CAM, RAPGEF6, RGP1, AKAP10, TNIP2, UROS, LDHA, XPO5, GNL3, NUP205, DDX3Y, ARHGAP29, CAMK2G, TPI1, GNB1, SEPTIN6, EXOC4, COG3, AAMDC, COG5, STRAP, RANBP10, ANKZF1, SEC16A, INPPL1, VPS13C, PARP14, MSRB2, PCM1, DHX40, PORCN, ATM, RO60, MTMR10, PSME3IP1, RUFY1, INF2, RRBP1, SMPD1, IBA57, CNN3, PLXND1, ANKLE2, GATB, ANKFY1, VPS39, RNH1, SARS2, LRSAM1, ARID1A, LMBRD1, PLIN3, LAMA2, HOOK3, TNPO2, CLIC1, DCAF13, CYFIP1, FOXK1, MYO9A, SLFN5, KRT34, HNRNPU, TACC1, GAPDH, RNF114, PCBP4, NFXL1, NMT2, TGFB1I1, MLST8, IRF2BP1, DGKZ, CMTM7, ULK1, PPFIA1, RBM15B, MIOS, ZNF512, COL4A1, NAV1, NOTCH3, MGRN1, EIF3H, LTN1, CDKAL1, RECQL5, ST7, REXO2, PLEKHM2, TRMU, ZBTB20, NTPCR, TNPO3, LAS1L, PPP2R1A, ATAD1, COMMD7, RNPEP, RHOC, GATD1, DNM1L, MCC, AGFG2, EFEMP1, TXLNG, PUM2, SNX25, PURB, PRKAR1A, ACSL4, PPP2R5B, KLC1, RPS6KA1, PHLDB2, ZFYVE16, DOCK9, NFIC, TAB3, CLIC4, LZTS2, SNX9, POLR1A, DIS3L2, SEC31A, CDK13, GON4L, NASP, PARP4, LRCH2, ARAP1, PRDX6, LIMA1, MAPK3, PPP2R2A, GEMIN4, LAMB1, EML3, VEGFC, GPATCH4, ADGRA2, NPEPPS, ADH5, WDFY3, TGM2, PSME3, AKAP9, TUBA1C, TBCE, PACSIN2, RAD50, XPO4, TOP2B, NR2F2, HNRNPLL, AP3M2, MEN1, PLAT, NCOA7, FIG4, PDZRN3, EIF2S2, UTP23, PPP6R3, IRAK1, RUVBL1, SERPINB2, PRMT9, ARL5A, TBC1D9, GNL3L, IQGAP1, DGKA, NLRP10, FDXR, LARP4B, P4HB, HEATR5A, DNAJC6, ATRIP, RNF213, SUPT6H, IL17RA, HSPG2, GMPR2, XRN1, MAEA, SRGAP2, ALDOA, MAP2K7, EVI5, FXR2, SACS, SRRM2, ALG3, TSLIG3A, COG4, COA5, DENND3, RAE1, FRMD8, MIA3, PTPN11, CBR3, PRR5, SKIC8, TRIM5, SNX6, PES1, TNS2, NAA30, DCUN1D3, AIG1, IFI16, STOM, IFT27, BZW1, GNL2, ZC3HAV1, MOCS3, ZMYM4, RABGGTB, TJAP1, NAA38, SKP1, SNRNP48, HSPH1, NOTCH2, WDR1, PUS1, IGFBP4, SRSF1, VPS51, CBL, LTBP2, PHKB, ARID5B, TBC1D5, GAMT, SPOUT1, BOD1L1, MLH1, RAF1, ERAP1, DTNA, DPYSL2, RECK, HEATR1, UBA6, MYADM, TMEM219, UBE2O, ZNFX1, MDN1, MPI, ARFGEF2, TRIOBP, NAA25, ATP2B4, ATF6B, STIM2, USP19, CDC42, FBXO38, SERPINB6, ZEB1, MAP4K5, IPO11, OVCA2, AP3B1, SBF1, MAP1A, PSMC5, KIF2A, RAPGEF1, IRF2BPL, CYFIP2, ASPH, PSMF1, ARHGAP35, EIF3M, TUBB4B, CNTNAP1, CMAS, FYCO1, TRIM56, MAGI2, NT5C2, VCPIP1, CNOT12, NFIX, AP2B1, RBCK1, QARS1, PSG9, WDTC1, ARHGEF40, HARS1, SRP19, NAPA, PCDHGC3, PPP1R21, PTK7, LMCD1, CKAP5, PLAUR, TSR2, OTUD6B, NIPBL, PAMR1, TYK2, DCXR, TBC1D2, KBTBD4, SOWAHC, PRSS12, SHTN1, ZKSCAN4, THBS1, GLIPR1, SCAF1, MEGF6, MORC3, PSMA7, PSAP, OSBPL3, GRN, PDE4DIP, PNO1, ADA, LRCH1, MAP1B, ATG2B, MARS1, BLTP3B, ERO1A, NATD1, ZNF592, AIMP2, ASMTL, MYO5A, ITPR3, PAN3, CDK2, TRMT10A, PDE5A, PCK2, TIMP2, ARHGAP31, ZC3H12C, CLTC, TTI2, TWSG1, FLNC, DNAJC13, MAP4, PFN2, FHL2, MGMT, RPS27, ADAMTS1, HECTD1, HECW2, PIGA, ARAF, RAET1G, ITPRIP, FASN, IGFBP7, ERC1, ECPAS, MAP3K4, STRIP1, IRAG1, TUT7, UBAP1, CRIM1, MOGS, ZNF318, PYCR3, MEGF8, CBFA2T2, WNT5A, FBLN1, IFT70A, ASF1B, SP100, PACSIN3, RTRAF, ATF7IP, DMPK, METTL13, WDCP, FHIP2B, JAK1, SELENOO, ARFRP1, GDI2, VAMP5, CYRIB, RHOD, TBC1D2B, CASP7, IKBKB, COPG1, TSC2, TUBA4A, MFN1, TRAFD1, RPTOR, GSTP1, NUDCD1, GALNT5, RPL10, PLPBP, MVD, ELMO2, RELCH, ATP13A1, PDXDC1, KIF23, TMEM50A, TBCB, LUZP1, PCBP2, HLA-B, SMURF2, CFAP97, DNM2, TIGAR, FBXO46, ARAP3, CLEC11A, PSME1, SEC13, BAG5, SPR, WAPL, DDX55, SMAD2, ZC3H7A, MYLK, FARSB, NTN4, CRY1, MRTFA, AHNAK2, ARFGEF1, MICAL2, TNFAIP3, IARS1, LRBA, CASP8, NAA15, RIPK1, PREPL, STIP1, RUFY3, PNPLA6, GCC2, RCBTB2, AFF3, PLOD2, PIGH, STK38L, CRIP2, ERBB2, USP9Y, TIMP1, IPO9, RNF40, EDC4, ELP1, NSUN2, GORASP2, AP2M1, NR2C1, CEP104, TMOD3, PTTG1IP, MED15, SLC1A1, HSPA4, RECQL, CNOT1, PSMC2, PDGFC, CDKN2AIP, RCCD1, AP3M1, TTC17, FNDC3B, USP53, HSPA12A, PALLD, RUVBL2, KDM5B, TUFM, UBR1, UBE3C, ZNF672, TRIP6, DFFA, IPO8, SCARB2, COL6A2, ANK1, RNF123, ALG5, OTUD7B, EHD4, GAPVD1, M6PR, UVRAG, HLA-C, CC2D1A, DCP1A, RDH10, C1orf35, MYD88, UBE3B, SPTAN1, GNL1, DHRS7, RB1, DNMBP, LRRFIP2, NBEAL1, FSTL1, EIF2B3, TEP1, ITPRID2, EEF1G, GPATCH2, F2, ARL6IP4, DHX38, TANC2, RSBN1, DOP1A, NCDN, P3H3, WDR81, DBNL, ADAM9, FN3K, PGM5, RAB7B, RAB12, COG2, ACTC1, PARD3, GLCCI1, ADSS2, CMSS1, PBXIP1, COL4A2, SLAIN2, ECHS1, COLGALT1, ERLIN1, EPB41L2, OTUB1, GPRIN1, SART1, PCGF5, HTT, CASP4, TBC1D24, TNK2, PSMC4, DST, FAM177A1, RND3, TMEM214, SRP68, PSME4, MTOR, CIAO1, POLR2B, RPS5, CORO1C, OTUD5, SGTB, BUD31, SYNE1, HSP90AB1, TKFC, RPS6KC1, ZC3HAV1L, JMJD1C, GIT1, GOLGA4, STARD13, BRAT1, TASOR, DENND1B, LRRFIP1, LOXL2, PHETA2, CNIH1, RIOK3, PDIA3, C6orf89, CLTCL1, CDC34, CBLB, ZFP91, WDR73, KANK1, NCOR2, KIF20A, CRYZL1, PGM2L1, AXL, ATXN10, GGNBP2, DCTN1, PFKM, CRBN, PSTPIP2, SH3PXD2A, RAB11FIP2, ATAD3B, LNPEP, PSMD1, PPP6R1, CAMSAP1, NOA1, EEFSEC, DDX24, MRPL44, GLRX3, RABEP2, GOLPH3, CARS1, EXT2, BYSL, USP24, GOLGA3, SMC1A, NOP14, SASH1, DSP, HDAC1, HMGCL, UBA3, HSF1, ISYNA1, MACF1, CRKL, NAGK, LAMC1, POLRMT, AIP, ARPC1A, ABHD16A, SLC39A13, UBXN4, UBR4, MCCC2, COL6A3, FHOD1, NPR3, CEBPZ

Column: 43587_2026_1253_MOESM9_ESM.xlsx-cys_overlap-Unnamed_3
Genes (794): RO60, KIF5B, TXNRD1, ERGIC2, TMEM214, PEPD, SRSF7, TWF1, OSBP, EMD, POR, RTRAF, AP2M1, GHITM, MOXD1, EML2, ARL6IP5, NAGLU, ALDH2, LDHA, SERPINH1, CERCAM, AKR7A2, IKBKB, CAP1, PGD, FAM120A, PDLIM7, DPM1, ALDH1A1, PML, VKORC1, GNAI2, HUWE1, MPC2, PPIB, PDLIM2, CRYZ, PRAF2, RER1, GPX8, RPL12, GSDME, UBE4A, GRAMD2B, RETREG3, UBA6, MAP1S, SPCS3, DDX3Y, GLRX, RND3, LGMN, ABHD10, NME3, UFM1, HSPB7, HSPB6, HSPA5, RAB35, CDC42BPB, MYADM, SCAMP2, SMU1, ATP5MF, SEPTIN9, ALDOA, NDUFA6, MTDH, LRP1, PTPN1, PPIL1, ANXA11, PSMD6, G6PD, CPT2, PGM1, LPCAT1, EXOC5, SEC23A, RAB32, DDT, AP2A2, PLIN3, NDUFS1, FNDC3A, DDX1, KIAA2013, PLAUR, ECHS1, SLC30A5, SF3A1, SRPRB, SLC35B2, P4HB, PON2, LTA4H, SPTLC1, ESYT1, DNAJB4, MOV10, ENG, MAP1A, OSTC, PSMB5, LRRC47, DYNLT1, FARSB, IQGAP1, MTCH2, AP2S1, ARMCX3, PYCR2, COLGALT1, DAB2, GPI, NES, ACAA1, PLEKHO2, FHL1, GDI1, COMT, EEF1D, HSPB8, FKBP11, PLOD3, ATP5PO, RDH14, SORBS3, TP53BP1, SMURF2, TMX3, CSRP2, UBE2D3, NUDT21, VCP, PPM1F, P3H3, GAPDH, GPX1, GOLT1B, PTDSS1, NIT1, EIF2AK2, TPM4, THY1, SEC24D, NUTF2, GDI2, COPS5, SPTBN1, PRDX3, PRRC1, UBXN4, SEC63, AKAP12, RPLP1, PPIC, CDC37, VCL, HLA-C, ATP1A1, LMF2, HADHA, RAB3B, S100A11, ERP44, PALM2AKAP2, UCHL3, INF2, STAM, TAP2, GSTP1, ELOC, PSMF1, MYL9, GORASP2, CYB5R3, TM9SF2, PDCD6, MT-CO2, PGRMC1, IVD, CCDC47, ERP29, AP3B1, LANCL1, TPP1, HACL2, EEF1B2, MACROH2A1, MICAL2, IGFBP7, NPEPPS, ARHGAP1, FLOT1, MEMO1, CYP2U1, ATL3, ATAD1, LYPLA2, SEPTIN7, UGGT2, TMEM245, AKR1B1, MYH9, PSMA4, TFG, FSTL1, UBA1, SRP72, BLVRA, KTN1, ESYT2, ANPEP, PTGR1, AKT1S1, CLTC, MACF1, PLOD2, SLC16A3, MYOF, RFTN1, SFXN3, PBXIP1, SRXN1, APRT, GFUS, MFF, FBN1, ATP6V1G1, SACM1L, PYCR1, CNOT12, GLS, GBA1, DHRS1, SRSF1, VASP, TOMM70, MMGT1, MINPP1, IARS1, NANS, TMOD3, FHL2, SYNE1, ANXA7, PICALM, PPP1R7, ABHD14B, DYNC1H1, NUDT9, RPL14, POGLUT3, ABCD3, NDRG1, RAB23, RPRD1B, LMOD1, PYGL, SPRYD7, SPTAN1, PHLDB1, NBAS, HNRNPUL2, PTGES2, SLC75A1, TSLIG3A, PCYOX1, GFPT1, PDIA6, DDAH1, NAPA, NIT2, MYO6, ITGB1, DHRS3, TRIOBP, CAPNS1, SCYL2, ALG5, ATP5MG, TRHDE, CCDC22, ACADSB, PTPRK, KDSR, GGCX, RAI14, SQSTM1, CNIH4, ERGIC1, SCAMP1, NDUFV2, SEPTIN11, PRKRA, CALU, KRT19, CTSZ, NUDCD3, AK4, EIF4G3, TJP1, CNN3, RRBP1, UFL1, ACO2, TES, AP2A1, CIAO2B, SCRIB, GSTM2, CNN2, PNPLA6, MDH1, POFUT2, TCIRG1, VWA8, PKM, HBS1L, AKR1A1, LOXL2, AP1M1, FARP1, NOTCH2, ANXA4, OPTN, MRC2, ADPGK, DDX56, ATP6V0A1, TMED7, USO1, DNPH1, DPP3, LMO7, STOM, ATP2B4, TMEM165, DDX23, SNX17, RTCA, DOCK7, YKT6, UBE3A, FXR2, ACTN4, ARF4, ACTN1, HM13, DLD, YIPF5, RAB3GAP2, GNAQ, ARHGEF7, CRTAP, LMAN2, PGRMC2, NHP2, RTN3, YIPF6, MVP, RELA, CORO1B, AP3S1, RMDN1, ABCC1, SCYL1, GOSR2, RPS27A, BAG3, ATP5F1B, PMPCA, OSBPL8, STX12, GALNT2, PDCD11, TM9SF4, CTSA, PTRH2, EIF2B2, EHD2, COPB2, AP2B1, SEC13, PDLIM4, NCEH1, CSTF2, NCLN, CBR1, NADSYN1, SPCS2, TAPBP, STIM1, ACTR1B, ETFB, EEF1A2, ALG2, CTSC, WDR26, MSRA, ANXA5, VPS51, POFUT1, ENDOD1, TWF2, TOR1AIP1, LIMA1, MYO1C, PRPSAP2, GBE1, STT3A, SURF4, UBA5, RDH10, STT3B, SEPTIN2, ENAH, SELENOM, TMED2, ARCN1, HP1BP3, GLB1, VPS29, EMC2, ARHGEF17, SEC11A, BABAM1, ACOT9, CERS2, RPN2, SEC61A1, PI4KA, NF1, MTPN, DLG1, PDIA5, PSMB4, WDR77, FKBP8, AP3D1, LMAN1, GSN, EXOC4, RPA1, SLC12A4, HNRNPH2, ATP6V0D1, SLIRP, UBAP2L, HACD3, CMPK1, ERO1A, RPS12, EMC7, TMCO1, PEBP1, DECR1, DCTN4, FAHD2A, EEF1E1, TRAM1, MCTS1, ATP6V1A, TGM2, TXNDC15, DDX54, VAPB, ECH1, ZMPSTE24, CSTF1, DHRS7, NUP160, QDPR, KRT1, HSPA4, SRPRA, MIF, SYNGR1, CKAP4, PDIA3, PGK1, TIGAR, NSF, PSME1, PMPCB, PPP1CB, MEAK7, TM9SF3, PTPN12, SSR4, ERLIN2, CNTNAP1, TEX10, ACBD3, PSG5, RMDN3, CPOX, DSP, P3H4, EPHX1, ALDOC, APEH, VARS1, MYH10, SRP68, IKBIP, PRKAA1, PDIA4, IMPA1, DST, TSPO, NNT, PSMB6, MFGE8, FUBP3, MYO18A, TXN, ISG15, SERPINE1, STXBP2, SNX6, CAMK2G, STAU1, GYS1, UBR4, ARFGEF1, RRAS2, MAGT1, APPL2, ACOX1, ANXA1, LNPK, SNX3, CAVIN1, ERLIN1, CSNK2A1, PARP4, WARS1, CAPN1, HYOU1, DYNC1LI2, IGF2BP2, ELOB, AGPS, VIM, PLOD1, SEC24C, RRAS, NOP2, LOX, FLNC, COL6A1, LMNA, MAP1B, FAH, MAVS, FKBP10, CHID1, GSTK1, NPLOC4, PRDX4, SERPINE2, HADHB, CYRIB, ATP2A2, AK2, SND1, HECTD3, CAMK2D, CDK5RAP3, GOPC, CRYAB, DERL1, CALR, TMED10, AP1G1, PRDX1, MBOAT7, PTGS2, CRAT, MAN1B1, MAP2K3, VDAC1, HSPA1A, HSD17B4, ASS1, PRDX6, GBF1, CD151, SCFD2, RPN1, IER3IP1, SH3BGRL3, SGCD, MFN2, YWHAG, EHD1, DIS3, TBL2, DAD1, EXOC1, HGS, TUBB2A, PTGS1, APMAP, ATP13A1, ETFA, UGGT1, COPZ1, HSPB1, OSBPL3, BSG, UFSP2, FDXR, ARL1, PRKACA, MGAT1, DBNL, PREP, PRDX2, GAK, ABHD12, ATP6V1H, HSDL2, MTX1, PEA15, PXDN, CLPTM1, MGST3, CAV1, LAMB2, PLD3, HLA-A, MGST1, TPD52L2, RDH11, TMEM43, PDXK, P4HA2, CTNNA1, COX5A, ACTR1A, GNG12, PDLIM1, RAB5B, RAB11FIP5, RETSAT, COL1A2, NOP56, DNAJC13, ACO1, NDUFV1, STAT1, HK2, HSP90B1, DBN1, SRM, PAFAH1B1, PSMA2, MYO1B, AHCY, SDHA, PRDX5, LAP3, GNAS, TCEAL5, TXNDC5, PFN2, SEC24B, SCAMP3, MDH2, VDAC2, KRT7, FKBP9, ACSL1, TSC2, SNX9, NUP93, RTN4, PSME2, PIGT, SRRM2, SPR, ARL8A, BPNT1, ENO2, VPS45, GNB1, TXNDC12, PWP1, TMED9, ALG1, EEF1G, MLEC, SUCLG2, KRT34, TALDO1, MYO5A, RNH1, SCP2, GOT2, SLC25A1, FN1, SERPINB6, P3H1, TNS1, HIBADH, GARS1, DCTN3, KRT18, NQO1, GOLGA2, CAST, ALDH1B1, ALDH18A1, PFKL, RABAC1, PLEC, ATP5F1A, DDOST, EMC1, ADAR, RAC2, SLC27A1, STX18, SEC24A, PELP1, UFD1, CTSB, CSTB, CSNK2B, MOGS, MAPK1, HSD17B12, IDH2, CAPZA1, SEC22B, SEC16A, ECI2, KCMF1, FLNA, VAT1, HMGCL, AIMP2, DGKA, GANAB, CANX, RCN3, OCIAD1, PTK7, P4HA1, TPI1, PRKAR2A, ACTR10, SERPINB2, ATP5PB, CYB5R1, TTC9C, SEC23IP, SAR1A, OGDH, HMOX2, ACADVL, GPAA1, PHB1, SHC1, TTLL12, GRHPR, SQOR, ARPC4, PALLD, MAPK3, ASPH, COPZ2, CAT, DHRS4, PDHA1, TXNDC17, PSMD5, ARPC1A, GLUD1, NSDHL, GSTM3, AK1, PGAM1, CNN1, UCHL1, RALA, MYLK, TMX4, TAGLN, CALD1

Column: 43587_2026_1253_MOESM11_ESM.xlsx-Primers_for_RT-PCR-Primers_for_RT-PCR
Genes (57): IL6, TGFB1, CCL3, CXCL10, GPX1, SERPINE1, MMP10, MAN1B1, SUPT5H, VMP1, GPX4, CASP4, COL1A1, SYVN1, COL3A1, COL4A1, MMP9, CSF2, ERO1A, CXCL5, SNF8, EDEM1, CCL8, GAPDH, IFNG, CANX, CCL4, RACK1, MMP13, VEGFA, UBXN6, MMP14, TNF, GPX8, GSR, PSMD2, CDKN2A, PCNP, CALR, CXCL2, CHMP5, CCL13, IL7, TRIB1, P4HB, HMOX1, CXCL8, SMAD7, CCL2, GPX7, SOD2, CCL5, UFM1, MMP3, KCTD10, IL15, PDIA3

Column: 43587_2026_1253_MOESM24_ESM.xlsx-Sheet1-Unnamed_0
Genes (21): CXCL10, IL15, CCL8, MMP10, CXCL2, CCL4, CCL13, CCL5, CXCL8, CSTB, MMP14, MMP13, IL6, MMP9, IL7, CXCL5, CCL3, CCL2, TGFB1, MMP3, CSF2
